Paper: PMC9679964
Source: Rummagene, which extracts columns of genes from supplementary tables. Genes are given as human symbols even where the study used another organism, and not in the table's order.

Column: JCB_202007026_TableS3.xlsx-Sheet1-Table_S3_RT-qPCR_Primers
Caption: to confirm an A260 and A280 ratio above 1.9. Relative expression of target genes (**Table S3**)  shows RT-qPCR primers  Click here for additional data file
Genes (6): B2M, PUM1, SLC1A5, SLC2A1, SLC2A10, SLC2A4
